Paper: PMC3567433
Source: Rummagene, which extracts columns of genes from supplementary tables. Genes are given as human symbols even where the study used another organism, and not in the table's order.

Column: mmc1.pdf-0-Gene
Caption: Document S1. Five Figures, Supplemental Experimental Procedures, and Two Tables
Genes (19): SOX7, TBX6, KRT7, TBX4, GCM1, NANOG, ELF5, NKX2-5, SOX17, LMO2, CDX2, MEOX1, KDR, ISL1, PECAM1, HMBS, FOXA2, MESP2, VCAM1
